Paper: PMC10248522
Source: Rummagene, which extracts columns of genes from supplementary tables. Genes are given as human symbols even where the study used another organism, and not in the table's order.

Column: DataSheet_1.docx-0-Gene
Caption: 53 genes whose variants are associated with CVIDs, and humoral immunodeficiency was performed ( **Supplementary Table 1**)  Click here for additional data file
Genes (7): BTK, CASP8, CASP10, ADA, BLNK, ATM, AICDA

Column: DataSheet_1.docx-0-Gene_1
Caption: 53 genes whose variants are associated with CVIDs, and humoral immunodeficiency was performed ( **Supplementary Table 1**)  Click here for additional data file
Genes (8): CD19, CD81, CD40LG, CD40, CD79B, CD79A, ADA2, CD3G

Column: DataSheet_1.docx-0-Gene_2
Caption: 53 genes whose variants are associated with CVIDs, and humoral immunodeficiency was performed ( **Supplementary Table 1**)  Click here for additional data file
Genes (7): DKC1, CTLA4, FAS, IKZF1, FASLG, ICOS, CR2

Column: DataSheet_1.docx-0-Gene_3
Caption: 53 genes whose variants are associated with CVIDs, and humoral immunodeficiency was performed ( **Supplementary Table 1**)  Click here for additional data file
Genes (8): NFKB2, MS4A1, NFKB1, IL2RA, LIG1, KRAS, MAGT1, LRBA

Column: DataSheet_1.docx-0-Gene_4
Caption: 53 genes whose variants are associated with CVIDs, and humoral immunodeficiency was performed ( **Supplementary Table 1**)  Click here for additional data file
Genes (7): PIK3R1, PRKCD, OAS1, NRAS, PLCG2, NFKBIA, PRF1

Column: DataSheet_1.docx-0-Gene_5
Caption: 53 genes whose variants are associated with CVIDs, and humoral immunodeficiency was performed ( **Supplementary Table 1**)  Click here for additional data file
Genes (8): STAT1, STX11, TNFRSF13B, RAG1, RAG2, SH2D1A, TCF3, STAT3

Column: DataSheet_1.docx-0-Gene_6
Caption: 53 genes whose variants are associated with CVIDs, and humoral immunodeficiency was performed ( **Supplementary Table 1**)  Click here for additional data file
Genes (5): TTC7A, WAS, XIAP, UNG, TNFRSF13C
